Paper: PMC11087718
Gene lists read by software from the paper's tables and supplementary files (Rummagene). Names were converted to human gene symbols, whatever the organism studied; row order is not kept.

Column: mmc1.xlsx-Additional_file_2-Unnamed_8; mmc1.xlsx-Additional_file_3-Unnamed_7
Genes (9): PRR5L, SLC1A2, CD44, PDHX, BAALC, APIP, LDLRAD3, CACNA1C, PIK3C2G
